Paper: PMC11751550
Source: Rummagene, which extracts columns of genes from supplementary tables. Genes are given as human symbols even where the study used another organism, and not in the table's order.

Column: mmc1.docx-0-Gene_symbol
Genes (40): COMP, FBN1, COL12A1, CHAD, COL11A2, THBS1, DCN, COL5A2, HSPG2, ANXA2, COL6A2, COL9A3, COL1A1, COL6A3, COL3A1, COL6A1, LGALS1, COL10A1, PRELP, COL1A2, FMOD, OMD, SPARC, TGM2, HAPLN1, CLEC3B, BGN, LUM, FN1, VTN, ACAN, F2, FGG, AHSG, MMP9, LAMB2, COL2A1, COL11A1, MATN3, DPT

Column: mmc1.docx-1-Gene_symbol
Genes (20): ANXA1, RHOC, LCP1, ELANE, EPX, S100A8, FLNA, THBS1, MMP9, PRTN3, APOA1, ANXA6, ARPC5, VTN, LAMB2, CORO1A, FN1, CORO1C, CAP1, AZU1

Column: mmc1.docx-2-Gene_symbol
Genes (47): HSP90AB1, COMP, AHSP, H3-3A, PGK1, DDX5, VTN, TPM1, AZU1, ANXA1, VCL, COL6A1, LAMB2, ANXA6, ACAN, YWHAZ, ACTN4, SLC4A1, PRTN3, COL12A1, CORO1C, VIM, TUBB, SERPINH1, FN1, ACTN1, FABP4, FASN, ANXA2, KRT1, LMNA, TF, HNRNPU, ACTG1, KRT75, MMP9, ALDOC, FERMT3, PRDX3, S100A8, COL11A1, RPL22, EEF2, RAC3, COL2A1, ACTA1, COL11A2

Column: mmc1.docx-3-Gene_symbol
Genes (13): BGN, MATN3, SERPINH1, COL11A2, COMP, COL2A1, COL3A1, COL1A1, COL11A1, CNMD, ACAN, ANXA6, COL6A1

Column: mmc1.docx-4-Gene_symbol
Genes (6): COL11A2, COMP, COL11A1, ANXA6, COL2A1, SERPINH1
